Paper: PMC9886283 (part 124 of 238)
Gene lists read by software from the paper's tables and supplementary files (Rummagene). Names were converted to human gene symbols, whatever the organism studied; row order is not kept.

Column: Table1.XLSX-target_module_dn_symbol-Unnamed_80
Caption: Click here for additional data file
Genes (2397): A2M A4GALT ABCB6 ABCD1 ABLIM1 ABR ACACA ACADVL ACAT2 ACLY ACOT11 ACOT13 ACOT7 ACOT9 ACOX1 ACOX2 ACTB ACTG2 ACTN3 ACTN4 ACTR2 ACVR1 ACVRL1 ACYP1 ADAM19 ADAM28 ADAM9 ADAMTS3 ADAMTS6 ADAP2 ADGRE2 ADGRE5 ADGRG1 ADH1A ADH5 ADIPOR1 ADISSP ADK ADTRP AFG3L2 AFTPH AGAP1 AGER AGFG1 AGGF1 AGO3 AGRN AHCY AHR AHSA1 AK2 AKAP11 AKAP7 AKR1A1 AKR7A2 AKT3 ALAS1 ALDH18A1 ALDH1A1 ALDH1A3 ALDH3A1 ALDH5A1 ALDH7A1 ALDH9A1 ALDOA ALDOC ALG13 ALG3 ALG5 ALG6 ALOXE3 ANAPC15 ANAPC5 ANGPT2 ANGPTL2 ANKEF1 ANKRA2 ANKRD27 ANKRD46 ANKRD6 ANO2 ANP32A ANP32B ANP32E ANXA2 ANXA6 ANXA7 AOC2 AP1G2 AP2S1 AP3B1 AP3M2 AP4E1 AP5Z1 APBA3 APEX1 APEX2 APOBR APOD APOM APOO APP APPBP2 APRT AQP5 AQP7 AR ARAP3 AREG AREL1 ARF4 ARF5 ARFIP1 ARFIP2 ARHGAP1 ARHGEF1 ARHGEF11 ARHGEF2 ARHGEF28 ARHGEF9 ARID3B ARID4A ARID4B ARID5A ARL6IP1 ARL8B ARMC7 ARMCX1 ARNT2 ARPC3 ARPP19 ARRB2 ARSD ASAP2 ASB1 ASCC3 ASF1B ASGR1 ASH2L ASIC2 ASIC3 ASPA ASPHD1 ASPM ATAD2 ATF1 ATF6 ATG13 ATG2B ATG3 ATG4A ATMIN ATOX1 ATP11B ATP13A1 ATP1A3 ATP1B1 ATP2A3 ATP2C1 ATP5F1D ATP5IF1 ATP5MC1 ATP5MC3 ATP5PD ATP5PF ATP6V0B ATP6V0E1 ATP6V0E2 ATP7A AURKA AURKB AVPR1A B3GALT4 B3GNT3 B4GALT4 B4GAT1 B9D2 BACH1 BAD BAG2 BAG3 BAG6 BAIAP3 BANF1 BATF3 BBLN BBS10 BCAM BCAS2 BCAT2 BCCIP BCL7B BCL9 BCLAF1 BEND5 BFSP1 BICC1 BICDL1 BID BIRC5 BLCAP BLM BLMH BLTP1 BLTP2 BMERB1 BMX BNC1 BNC2 BNIP3L BOLA1 BOP1 BRCA1 BRCA2 BRD7 BRIP1 BRMS1 BRPF1 BRSK2 BTG2 BUB1 BUB1B BUB3 BUD31 BZW1 BZW2 C1QBP C1QL1 C1orf174 C2CD3 C2CD5 C2orf68 C8orf33 CA4 CA5B CACNA1C CACNA1D CACNA1G CACNA1I CACNA2D2 CACNB4 CACYBP CALU CALY CAMK2B CAMP CAMSAP2 CANT1 CAPN11 CARD10 CARF CARM1 CASC3 CASK CASQ1 CAST CAT CAV2 CAVIN2 CBFA2T2 CBFB CBLN1 CBX5 CBY1 CC2D1A CCDC177 CCDC86 CCDC92 CCDC93 CCK CCL23 CCN4 CCNA2 CCNB2 CCNC CCND3 CCNJL CCNL1 CCNT2 CCR2 CCS CCT5 CCT7 CD151 CD163 CD180 CD1C CD2 CD40 CD44 CD46 CD55 CD59 CD81 CD8A CDC123 CDC20 CDC25B CDC25C CDC37L1 CDC42 CDC42EP1 CDC6 CDCA3 CDCA4 CDCA8 CDH15 CDH4 CDH9 CDK1 CDK2 CDK3 CDK4 CDK5RAP2 CDKL3 CDKN1B CDKN3 CDR2 CDS2 CEACAM1 CEBPD CELSR2 CEMIP2 CENPA CENPB CENPF CENPI CENPN CEP152 CEP290 CEP295 CEP55 CEP76 CEP83 CETN2 CFAP20 CFD CGGBP1 CHAC1 CHCHD2 CHERP CHFR CHMP4A CHP2 CHPT1 CHST12 CHSY1 CHTOP CIAO3 CKAP2 CKB CKS2 CLASRP CLCN2 CLDN10 CLDN11 CLDN15 CLDN18 CLEC3B CLIC4 CLIC5 CLINT1 CLK2 CLK4 CLPP CLSTN1 CLTB CLTC CLTCL1 CMA1 CMC2 CMKLR1 CNBP CNDP2 CNGA1 CNIH1 CNIH4 CNKSR2 CNNM2 CNNM4 CNOT1 CNOT7 CNOT8 CNP CNR2 COA7 COASY COBL COG2 COL17A1 COL1A1 COL4A4 COL4A5 COL6A1 COL6A3 COL9A2 COL9A3 COLEC11 COLGALT1 COLQ COMMD8 COPA COPB2 COPE COPS3 COPS6 COPZ1 COQ10B COQ3 COQ4 CORIN CORO1A CORO1C COTL1 COX10 COX11 COX15 COX6B1 COX7C COX8A CPA4 CPE CPLANE1 CPLX2 CPM CPNE3 CPSF6 CPT2 CPTP CRABP2 CRCT1 CREB3 CREB3L1 CREBL2 CRELD2 CRHR1 CRISPLD2 CRTAP CRY1 CRYBG2 CRYZ CRYZL1 CS CSE1L CSK CSNK1A1 CSNK1E CSNK1G2 CSNK2B CSPP1 CSRNP3 CSRP1 CSTB CSTF1 CTBP1 CTNND1 CTPS1 CTR9 CTSF CTSK CTSL CTTN CUL1 CUL4A CUL4B CUX2 CXCL12 CXCL14 CXCL8 CXCR4 CYB5B CYBA CYBRD1 CYCS CYP19A1 CYREN CYTH1 DAAM2 DAG1 DAP DAPK1 DARS1 DARS2 DAZAP1 DBF4 DBP DCAF11 DCAF15 DCAF8 DCHS1 DCLRE1A DCPS DCTPP1 DCUN1D2 DCXR DDB2 DDIT3 DDOST DDX19A DDX27 DDX46 DDX49 DDX54 DDX56 DECR1 DENND1B DENND4A DENND5B DENR DEPTOR DES DESI1 DFFA DFFB DGAT1 DGCR2 DGCR8 DGKI DHFR DHRS12 DHX15 DHX32 DHX34 DICER1 DIPK1A DIPK2B DLAT DLD DLGAP5 DMTF1 DNAAF1 DNAAF2 DNAH17 DNAI2 DNAJA3 DNAJB1 DNAJB5 DNAJB6 DNAJC2 DNAJC28 DNAJC4 DNAJC8 DNM1L DNMT3A DNMT3B DNPH1 DNTTIP2 DOC2A DOCK3 DOK2 DOLPP1 DONSON DPF3 DPH2 DPM1 DPM3 DPT DPYD DPYSL2 DRAP1 DRG1 DSC1 DSE DSN1 DTNA DTNB DTX3 DTYMK DUS1L DUSP12 DUSP4 DYM DYNC1I2 DYRK1B DYRK4 DZIP3 E2F1 E4F1 EBP ECHDC1 ECHS1 ECI2 ECPAS ECSIT EDA EDAR EEF1A2 EEF1AKMT3 EEF1B2 EEF1D EEF1E1 EEF2 EFCAB14 EFCC1 EFR3B EFS EGFL6 EHD4 EHHADH EHMT1 EHMT2 EIF3B EIF3L EIF4A1 EIF4A3 EIF4B EIF4EBP1 EIF4EBP2 EIF5 EIF5A ELF4 ELF5 ELL ELN ELOC EMC3 EMC6 EMP1 ENDOG ENOPH1 ENTPD1 ENTREP2 ENTREP3 EPB41L2 EPHA1 EPHB1 EPHB4 EPN3 EPS8L2 ERAP1 ERCC2 ERICH1 ERLIN1 ERMAP ERN1 ERO1B ERP29 ESPL1 ESYT1 ETS1 ETV3 EVI2A EXO1 EXOSC10 EXOSC2 EXOSC4 EXOSC5 EXOSC8 EXOSC9 EXT1 EZH1 EZH2 FAAH FABP3 FADS1 FAHD2A FAM117A FAM131A FAM131B FAM174B FAM20B FAM216A FANCI FARSA FASN FASTKD4 FBLN2 FBN1 FBXL15 FBXL2 FBXO21 FBXO7 FBXW4 FBXW7 FCER1G FCGR2B FEN1 FEZ1 FFAR3 FGFR2 FH FHL1 FHL2 FHOD3 FILIP1L FKBP11 FKBP15 FKBP3 FKBP8 FKBP9 FKRP FLNA FLNB FLOT1 FMO3 FNBP1L FOXG1 FOXJ3 FOXN1 FOXO4 FPR3 FRMPD4 FUS FUT1 FUT6 FYB1 FYN FZD2 FZD5 FZD7 FZD9 G3BP1 G3BP2 G6PC3 GAA GAB1 GABRA3 GABRB1 GABRD GABRG3 GADD45A GADD45GIP1 GALE GALNT11 GAPVD1 GAR1 GAS6 GATAD2A GBP2 GBX2 GCC1 GCK GCKR GCLM GCN1 GEM GEMIN2 GFPT2 GFRA2 GFUS GGCX GGH GGPS1 GID8 GIMAP6 GIN1 GINS1 GINS2 GIPC1 GJA1 GJA4 GJA5 GK GLB1L GLOD4 GLUL GMCL1 GMDS GMEB1 GMPPA GNA11 GNAS GNAZ GNG12 GNG13 GNPTAB GNS GOLGA3 GOLGA4 GOLT1B GPATCH8 GPI GPM6A GPN1 GPR157 GPR161 GPR20 GPR37L1 GPR85 GPRIN2 GRAMD1B GRB7 GRIA4 GRIK4 GRINA GRN GRPEL1 GSE1 GSK3B GSPT1 GSS GSTK1 GSTM4 GSTO1 GTF2H5 GTPBP3 GTPBP4 GTPBP8 GUF1 GYS1 GYS2 GZMK H2AX H2BC11 HACD2 HACD3 HACL2 HADHA HADHB HAS1 HAT1 HBEGF HBP1 HCFC1R1 HCK HCLS1 HCN2 HDAC1 HDAC5 HDDC2 HDHD3 HDHD5 HEATR3 HECTD3 HELLS HERPUD1 HES2 HGH1 HGS HIC2 HIF1A HIGD2A HIPK2 HIRIP3 HIVEP1 HIVEP2 HJURP HK1 HLA-C HLA-DOB HLA-DRB1 HLA-E HLTF HLX HMG20A HMG20B HMGA1 HMGB2 HMGCL HMGN1 HMGN4 HNRNPA2B1 HNRNPC HNRNPDL HNRNPK HNRNPM HNRNPR HOXD3 HOXD9 HPCAL4 HPF1 HPS1 HPS6 HPSE2 HROB HSD17B10 HSD17B11 HSD17B12 HSD17B14 HSD17B3 HSD17B8 HSF1 HSF4 HSPA14 HSPA8 HSPA9 HSPB1 HSPB3 HSPD1 HSPE1 HSPG2 HTATIP2 HTATSF1 IBTK ICA1 ICMT ID4 IDI1 IER3 IFIT2 IFIT5 IFITM2 IFNGR1 IFRD2 IFT140 IFT20 IFT25 IFT27 IFT38 IFT57 IFT70A IFT81 IFT88 IGF1R IGF2BP2 IGF2R IGFBP2 IKZF5 IL10RB IL11RA IL13RA1 IL15RA IL17RB IL36R IL3RA IL7R ILK ILRUN IMP3 IMPDH2 INA ING3 INPP5E INTS12 INTS14 INTS6 IP6K2 IPO9 IQGAP1 IQGAP2 IQSEC2 IQSEC3 IRF2 IRF6 IRF9 IRX4 ISG15 ISG20L2 ISOC1 IST1 ITCH ITGA4 ITGA5 ITGA6 ITGAE ITGB1 ITGB1BP1 ITGB3BP ITGB5 ITIH2 ITPKA ITPKB ITPR1 ITSN1 ITSN2 JADE2 JAK1 JARID2 JCHAIN JMJD1C JMJD6 JPT1 KANSL2 KARS1 KAT5 KAT7 KATNA1 KATNIP KCNA1 KCNAB3 KCNC1 KCNC4 KCNH2 KCNJ2 KCNJ3 KCNJ4 KCNJ9 KCNK5 KCNMB2 KCNMB3 KCNMB4 KCNQ2 KCTD2 KDELR2 KDELR3 KDM1A KDM7A KDM8 KDR KHDC4 KHDRBS1 KHDRBS2 KHK KIAA0232 KIAA0930 KIAA1549L KIF11 KIF14 KIF15 KIF17 KIF18B KIF20A KIF20B KIF23 KIF2C KIF4A KIN KIRREL1 KITLG KLC1 KLF11 KLF12 KLHDC2 KLHDC8A KLHL20 KLHL26 KLHL36 KLHL4 KLK6 KLK7 KLRD1 KMT2B KNL1 KPNA2 KPNA3 KPNA5 KRAS KRT10 KRT18 KRT32 KRT37 KRT7 KRT8 L3MBTL1 LAMA4 LAMB3 LAMC1 LAMP1 LANCL1 LAP3 LAPTM4B LAPTM5 LARP1 LARP4 LASP1 LAT2 LBH LBR LCOR LDAF1 LDB1 LDHB LDLRAP1 LGALS1 LGALS2 LGALS4 LIG1 LILRB5 LIMK2 LINS1 LITAF LMBR1L LMNA LMNB1 LOXL2 LPCAT1 LPGAT1 LRFN3 LRP10 LRP2BP LRP3 LRP6 LRPAP1 LRPPRC LRRC17 LRRC41 LRRC59 LRRC61 LRRC8B LRRFIP2 LRRN2 LSM2 LSM3 LSM4 LSM5 LSP1 LTBP4 LY6G5C LY6G6C LY6H LY75 LYPLA1 LYRM2 LYVE1 LZTR1 MAB21L1 MACF1 MACIR MAD2L1 MAGED1 MAGED2 MAGOH MAK MALT1 MAN2B1 MAN2B2 MAN2C1 MANBA MAP1B MAP2K3 MAP3K13 MAP3K3 MAP3K4 MAP4 MAPK3 MAPK6 MAPK7 MAPK8IP1 MAPK8IP2 MAPK9 MAPKAPK2 MAPKBP1 MAPRE3 MAST1 MAST2 MAVS MAZ MB MBOAT7 MC4R MCAM MCF2L MCL1 MCM2 MCM3 MCM5 MCM6 MCMBP MCOLN3 MCUR1 MDH1 ME1 MED14 MED15 MED16 MED21 MED27 MED28 MED8 MED9 MELK MEST METAP1 METTL13 METTL17 METTL5 MEX3D MFF MFGE8 MFNG MGAT2 MGLL MGST2 MID2 MIEF1 MIER2 MIF MINK1 MKNK2 MKRN1 MLH3 MMP27 MMRN2 MNAT1 MOG MORF4L2 MOSPD1 MOSPD2 MPP1 MPP2 MPPE1 MPST MPZL1 MR1 MRM3 MRNIP MRPL12 MRPL16 MRPL17 MRPL18 MRPL23 MRPL39 MRPL4 MRPL58 MRPS12 MRPS15 MRPS16 MRPS2 MRPS22 MRPS27 MRPS31 MRPS33 MRPS34 MRPS35 MRPS7 MRTFB MS4A2 MSL1 MSL3 MSMO1 MSN MSR1 MSRB1 MTA1 MTCL1 MTCL2 MTHFD2 MTHFD2L MTIF2 MTMR1 MTMR3 MTMR4 MTNAP1 MUL1 MVD MVP MXD1 MXI1 MXRA7 MYBBP1A MYBPC3 MYC MYD88 MYF5 MYL12B MYL4 MYL6B MYLK MYLK3 MYNN MYO1B MYO1E MYO1F MYO7A MYOZ1 MYOZ2 MZB1 N4BP1 NAA10 NAA50 NAB2 NABP2 NACA NACAD NALF2 NAP1L1 NASP NBEA NBL1 NCAPG NCAPG2 NCAPH NCK2 NCOA2 NCR3 NCSTN NDC1 NDOR1 NDRG1 NDRG4 NDST1 NDUFA1 NDUFA10 NDUFA3 NDUFA5 NDUFA8 NDUFAF3 NDUFAF4 NDUFB1 NDUFB11 NDUFB2 NDUFB7 NDUFC1 NDUFS1 NDUFS7 NDUFS8 NEB NEIL1 NEIL3 NEK4 NEK7 NEK9 NEMF NENF NEURL1 NEUROD2 NF2 NFIC NFIL3 NFKBIL1 NFS1 NFU1 NGRN NHP2 NIN NIPA2 NIPSNAP1 NIPSNAP3B NIT1 NIT2 NKX3-1 NLRP2 NMD3 NME3 NNT NOC2L NOC3L NOL11 NOL3 NOLC1 NOP56 NOSIP NOX4 NPHP4 NPM1 NPRL3 NR2F2 NR2F6 NR4A3 NR5A2 NR6A1 NRDE2 NREP NRIP2 NSD2 NSUN3 NT5C NT5E NTHL1 NUBP2 NUCB2 NUCKS1 NUCLEOLIN NUDC NUDCD3 NUDT1 NUDT6 NUP188 NUP37 NUP54 NUP62 NUP62CL NUP85 NUP88 NUP93 NUSAP1 NVL NXN NXPH3 OAZ1 ODF2 OGA OGG1 OGN OLA1 OLR1 OMD ORC2 ORC4 ORC5 ORMDL2 OSBP2 OSBPL10 OSBPL8 OSBPL9 OSR2 OTUB2 OTUD3 OXA1L OXR1 OXSM OXSR1 P2RY14 P3H3 P3H4 P4HA1 PAAF1 PABPC1 PABPC4 PACS2 PACSIN3 PAFAH1B1 PAFAH1B3 PAFAH2 PAK4 PALB2 PAMR1 PAQR4 PARL PARP1 PARP2 PARP8 PARVA PAWR PAX6 PAXBP1 PAXIP1 PBK PBLD PBX1 PCBD1 PCBP4 PCCB PCDHB3 PCDHB6 PCDHGC3 PCLAF PCM1 PCMT1 PCNA PCNT PCSK1 PCSK5 PCSK7 PCYT1B PDCD10 PDCD2 PDCD4 PDE1C PDE4B PDE5A PDE6D PDGFA PDGFB PDGFD PDGFRL PDHB PDHX PDK2 PDS5A PDSS1 PDYN PDZD7 PDZD8 PEBP1 PEG10 PELI1 PEX13 PEX14 PEX26 PEX3 PEX5L PEX6 PFAS PFDN2 PFDN6 PFKFB1 PFN1 PGAM1 PGM1 PGM5 PGRMC1 PHB1 PHF11 PHF8 PHGDH PHKG1 PHYH PI4KB PIDD1 PIERCE1 PIGC PIK3CA PIK3R4 PIP4K2A PIP4K2B PITRM1 PJA1 PKM PKMYT1 PKP2 PLA2G15 PLA2G4A PLAG1 PLBD1 PLCL1 PLEC PLEKHA5 PLEKHM1 PLEKHO2 PLGRKT PLK1 PLSCR1 PMEPA1 PMF1 PMM2 PMP2 PMPCA PMPCB PMS1 PNISR PNMA2 PNMT PNO1 PNOC PNPLA4 PNPO POLA1 POLDIP2 POLE2 POLG2 POLL POLR2B POLR2D POLR2G POLR2H POLR2L POLR3C POLR3D POLR3G POLR3K POMP POP4 PORCN POT1 POU3F1 PPA2 PPCS PPIA PPIB PPIE PPIF PPIH PPM1E PPP1CA PPP1CB PPP1CC PPP1R14B PPP1R37 PPP1R7 PPP1R8 PPP1R9A PPP2R2A PPP2R3C PPP2R5C PPP2R5E PPP3CA PPP4R1 PPP6C PPP6R2 PRAF2 PRDX6 PREB PRKACA PRKAG1 PRKAR1A PRKCD PRKCSH PRKDC PRKG1 PRKX PRMT2 PRORP PROSER1 PRP4K PRPF3 PRPF38B PRPF39 PRPF4 PRPS1 PRR7 PRRC2B PRSS21 PRSS23 PRSS8 PRUNE2 PRX PSAT1 PSIP1 PSKH1 PSMA6 PSMB10 PSMB2 PSMB3 PSMB4 PSMB6 PSMB8 PSMC6 PSMD1 PSMD13 PSMD2 PSMD3 PSMD4 PSMD8 PSMD9 PSME1 PSME2 PSME3 PSMG1 PSMG2 PSORS1C2 PSTPIP1 PTBP1 PTCD3 PTGES2 PTK2B PTP4A1 PTP4A2 PTPN1 PTPN11 PTPN18 PTPN2 PTPN9 PTPRC PTPRH PTPRK PTPRM PTPRO PTS PUF60 PUM2 PURA PUS1 PWP1 PXN PYCR1 PYGO1 QDPR QRSL1 R3HCC1 R3HDM1 R3HDM4 RAB11FIP5 RAB17 RAB1B RAB20 RAB21 RAB40B RAB6B RABAC1 RABGAP1L RABIF RACGAP1 RACK1 RAD17 RAD51AP1 RAD52 RAD54B RAD54L2 RAD9A RAE1 RALB RAMP2 RAN RANBP6 RANGAP1 RAP1B RAP1GAP2 RAP1GDS1 RAPGEF2 RAPGEF4 RARG RASAL2 RASGRF1 RBBP4 RBBP7 RBM10 RBM14 RBM15B RBM22 RBM34 RBM5 RBPJ RBX1 RCAN1 RCAN2 RCAN3 RCBTB2 RCHY1 RCOR1 RDH11 RDH14 REC8 RECQL4 REEP2 REPIN1 RER1 RERGL RETREG2 RETREG3 REXO2 RFC5 RFK RFPL2 RFTN1 RFX5 RFX7 RGCC RGS12 RGS14 RGS16 RGS9 RHBDD3 RHBDL1 RHCE RHEB RHOA RHOBTB3 RHOC RHOF RINT1 RIPK4 RIT1 RITA1 RLIG1 RLN2 RMC1 RMDN1 RNASE1 RND3 RNF10 RNF121 RNF13 RNF130 RNF138 RNF187 RNF19A RNF208 RNF24 RNF4 RNF44 RNMT RNPS1 ROBO3 ROR2 RORA RPA1 RPA3 RPH3AL RPIA RPL13A RPL14 RPL15 RPL17 RPL19 RPL23A RPL26 RPL27A RPL30 RPL31 RPL32 RPL34 RPL35A RPL36AL RPL37A RPL38 RPL41 RPLP0 RPLP1 RPN1 RPP30 RPP40 RPRD2 RPS12 RPS14 RPS15A RPS16 RPS2 RPS20 RPS21 RPS23 RPS24 RPS25 RPS27A RPS27L RPS29 RPS3A RPS4X RPS4Y1 RPS6 RPS6KA1 RPS9 RPSA RRAD RRAGB RRAGC RRBP1 RRM1 RRP1B RRP9 RSAD1 RSBN1 RSF1 RSRC1 RSRC2 RSU1 RTCA RTL8A RTN2 RTRAF RUNX1 RUNX1T1 RUSC2 RUVBL1 RWDD2B RYR2 S100A11 S100A13 S100A4 S100A8 SACS SALL2 SAP130 SAXO6 SBF1 SBNO2 SC5D SCAMP4 SCAND1 SCARB1 SCARF1 SCCPDH SCD SCGB1D2 SCGN SCML1 SCN3A SCN3B SCN4A SCN8A SCNN1D SCUBE2 SDC1 SDC2 SDHB SDHC SEC16A SEC23A SEC24B SEC24D SEC61A1 SEC61B SEC61G SECISBP2L SELENOW SELP SEMA4F SEMA4G SENP7 SERF2 SERPINB13 SERPINB2 SERPINF1 SERTAD3 SETD1A SETD2 SETDB1 SF1 SF3B5 SFI1 SFMBT1 SFPQ SFRP1 SGK1 SGPL1 SGSM2 SH3GLB1 SHB SHCBP1 SHLD2 SHOC2 SHQ1 SIAH2 SIDT2 SIGLEC8 SIGMAR1 SIKE1 SIRPA SIVA1 SKIC8 SLA SLC12A4 SLC12A5 SLC14A2 SLC15A3 SLC16A10 SLC19A1 SLC1A3 SLC20A1 SLC22A5 SLC23A2 SLC25A1 SLC25A10 SLC25A37 SLC25A4 SLC25A46 SLC25A6 SLC27A6 SLC28A3 SLC2A10 SLC2A11 SLC2A3 SLC2A6 SLC30A5 SLC30A9 SLC31A1 SLC35A1 SLC35A5 SLC35B1 SLC35F2 SLC35H1 SLC38A1 SLC38A2 SLC39A1 SLC39A8 SLC50A1 SLC52A1 SLC6A12 SLC6A2 SLC6A8 SLC6A9 SLC7A1 SLC7A4 SLC7A5 SLC7A6 SLC8A1 SLC9A7 SLC9D1 SLCO3A1 SLIRP SLIT3 SLK SLTM SMAGP SMARCA1 SMARCA4 SMARCB1 SMC1A SMC2 SMC4 SMG6 SMO SMPDL3A SMPDL3B SMS SNAP23 SNAPC1 SND1 SNF8 SNRNP200 SNRNP25 SNRNP40 SNRNP70 SNRPA1 SNRPC SNRPD1 SNRPD2 SNRPD3 SNRPE SNRPF SNTA1 SNW1 SNX24 SNX6 SNX7 SOD3 SORBS1 SOS1 SOX17 SOX4 SP2 SPAG5 SPAG7 SPAG9 SPATS2 SPATS2L SPC25 SPCS3 SPDL1 SPI1 SPIDR SPINT2 SPOCK3 SPON2 SPR SPRY1 SPRY4 SPSB1 SPSB3 SPTBN4 SPTLC1 SPTLC2 SQSTM1 SRCAP SREK1 SRP72 SRP9 SRPRB SRSF3 SRSF6 SSB SSBP1 SSNA1 SSX7 ST6GALNAC2 ST8SIA1 ST8SIA4 STAM STARD5 STC2 STIP1 STK16 STMN1 STON1 STS STUB1 STX10 STX17 STX8 STXBP2 STXBP6 SUB1 SUCLG1 SUCLG2 SUGP1 SUPT6H SUPT7L SUPV3L1 SUV39H1 SUZ12 SYF2 SYMPK SYNC SYNCRIP SYNDIG1 SYNJ1 SYNJ2BP SYNM SYNPO SYNRG SYPL1 SYT13 TAB2 TAC3 TACC3 TACO1 TAF10 TAGLN3 TALDO1 TARS1 TATDN2 TAX1BP1 TBC1D30 TBC1D4 TBPL1 TCAF1 TCEAL2 TCERG1 TCF7 TCN1 TDP1 TDRD7 TDRKH TECPR2 TECR TEDC2 TEF TEFM TEK TELO2 TENT4A TERF1 TERF2IP TES TEX10 TEX261 TFAP4 TFB2M TFDP1 TFDP2 TFG TFPI TFPI2 TFPT TFR2 TGFA TGFBRAP1 TGIF2 TGM2 THADA THBS3 THOC6 THOC7 THRA THTPA THY1 TIE1 TIMELESS TIMM23 TIMM44 TIMM50 TIMM8B TIMM9 TIMP2 TINAGL1 TK2 TKT TLCD3A TLK2 TLN2 TM2D1 TM6SF1 TM9SF3 TMA16 TMCO1 TMED1 TMED10 TMED5 TMEFF1 TMEM106C TMEM109 TMEM11 TMEM127 TMEM151B TMEM165 TMEM222 TMEM258 TMEM260 TMEM35A TMEM38B TMEM47 TMEM53 TMEM59 TMEM70 TMEM74B TMEM80 TMEM87A TMEM8B TMEM97 TMOD2 TMPO TMSB10 TMT1A TMUB2 TMX2 TNC TNFRSF10B TNFRSF11B TNFRSF17 TNFRSF21 TNFSF15 TNK2 TNPO3 TNS4 TOB2 TOM1 TOMM34 TOMM70 TOP1 TOP2A TOP3A TOP6BL TP53 TP53BP2 TP53I3 TP73 TPD52L2 TPI1 TPM1 TPP2 TPR TPX2 TRA2A TRABD TRAM2 TRANK1 TRAP1 TRAPPC11 TRAPPC14 TRAPPC2L TRAPPC3 TRAPPC8 TRAPPC9 TREX2 TRIB1 TRIM2 TRIM24 TRIM25 TRIM28 TRIM31 TRIM36 TRIM46 TRIP13 TRMT1 TRMT11 TRMT61A TROAP TRPC1 TRPC4 TRPC6 TRPM4 TRPS1 TSC1 TSC22D2 TSEN34 TSFM TSKS TSKU TSPAN14 TSPAN3 TSPAN6 TSPO TSPYL1 TSPYL4 TTC12 TTC31 TTC4 TTI1 TTK TUBA1A TUBA1B TUBB TUBB2B TUBB4A TUBD1 TUBG1 TUBG2 TUBGCP2 TUBGCP4 TUT1 TUT4 TXLNA TXLNG TXNDC9 TXNL4A TXNRD1 TYMP TYMS TYROBP TYW1 U2AF2 U2SURP UAP1 UBA52 UBA6 UBAP1 UBAP2L UBE2A UBE2C UBE2D1 UBE2I UBE2L3 UBE2L6 UBE2M UBE2N UBE2S UBE2V2 UBE2Z UBE3C UBE4A UBIAD1 UBP1 UBXN6 UBXN7 UCKL1 UGCG UGDH ULK1 UMPS UNC93A UNG UQCR10 UQCRC2 UQCRH URGCP URM1 UROD UROS USE1 USP1 USP18 USP22 USP27X USP39 USP47 USP6NL UTP11 UTP3 UXS1 VAPA VAPB VAT1 VBP1 VCAM1 VCAN VCP VDAC2 VDR VEGFA VIL1 VIM VIP VIPR2 VKORC1 VOPP1 VPS11 VPS72 VPS9D1 VRK1 VSIG4 VTI1B VTN WAC WAPL WASHC3 WASHC4 WASHC5 WASL WDR1 WDR12 WDR13 WDR43 WDR46 WDR70 WDR77 WDR82 WDTC1 WHRN WIPF2 WRAP53 WWC1 WWOX XPNPEP1 XPNPEP2 XPO6 XPOT YAF2 YARS2 YEATS4 YIF1A YLPM1 YRDC YWHAE YWHAH ZBED2 ZBTB1 ZBTB16 ZBTB22 ZBTB5 ZC3H11A ZCCHC24 ZDHHC14 ZDHHC24 ZDHHC6 ZEB2 ZHX2 ZKSCAN3 ZKSCAN4 ZKSCAN7 ZMAT3 ZMYM3 ZMYM4 ZNF12 ZNF133 ZNF135 ZNF148 ZNF154 ZNF180 ZNF222 ZNF225 ZNF24 ZNF248 ZNF254 ZNF273 ZNF282 ZNF302 ZNF329 ZNF365 ZNF394 ZNF395 ZNF415 ZNF451 ZNF473 ZNF484 ZNF506 ZNF532 ZNF550 ZNF667 ZNF74 ZNF75D ZNF84 ZNHIT3 ZSCAN5A ZSCAN9 ZSWIM1 ZWINT ZZEF1
